Paper: PMC9854252
Gene lists read by software from the paper's tables and supplementary files (Rummagene). Names were converted to human gene symbols, whatever the organism studied; row order is not kept.

Column: nihms-1864813.nxml--Primer_Probe_Set
Caption: SMDP3Primer 2:ProbeIDT Assay:CD9CD81HGSALIXTSG101VPS25VPS20CHMP4AVPS4ARAB8ARAB27AGRASP65GAPDHB-Actin
Genes (14): PDCD6IP, VPS4A, CD9, GORASP1, VPS25, GAPDH, HGS, ABCA3, CHMP4A, CHMP6, CD81, RAB27A, RAB8A, TSG101
